Paper: PMC11754797
Gene lists read by software from the paper's tables and supplementary files (Rummagene). Names were converted to human gene symbols, whatever the organism studied; row order is not kept.

Column: 41598_2025_87286_MOESM1_ESM.docx-1-Gene_Symbol
Genes (195): RACGAP1, CHEK1, KRT15, TOP2A, PCLAF, JAM2, ZWINT, PDGFD, CDCA8, ELAPOR1, SHCBP1, CXCL9, WIF1, PLK1, UBE2S, GPRASP1, PGR, PIP, HPSE2, GPSM2, LMOD1, S100A8, LAMP3, MMP12, BRIP1, CCNE2, CAPN6, CALU, SPARCL1, AK5, TSHZ2, CXCL11, HMGCS2, LPL, KIT, PPARG, MAOA, PROS1, BCL2A1, TRIP13, FMOD, CSN1S1, PLSCR4, ECT2, UBE2C, LDB2, TFPI, RAD51AP1, RELN, MELK, FOXM1, GSTM3, NPY1R, GINS1, CCNB1, STC2, BMAL2, IGF1, CFD, ZBTB16, RGS1, PCNA, APOD, KIF14, AMIGO2, MCM10, AGR2, OMD, DST, KIF18A, CIDEC, SLAMF8, SLIT3, ACACB, TYMS, MMRN1, IRS1, FRZB, PTTG1, BGN, CD36, CLDN8, CCNE1, DEPDC1, IFI44L, TFAP2B, LRRC17, SFRP1, PSAT1, HLF, FMO2, ZBTB20, MAD2L1, MMP13, OGN, KIF15, FOS, GPD1, GPC3, CXCR4, KIF20A, SMC4, RSAD2, CDC7, LYZ, SPP1, CXCL10, CEP55, GSTM5, CKS2, ITM2A, DTL, FGF7, HMGB3, CENPN, S100A9, LAPTM5, TFF3, PDGFRL, ASPA, AURKA, CDC6, MMP1, E2F8, CAVIN2, CXCL12, PIGR, EXO1, MYBL2, TIMP4, EZH2, LHFPL6, CCNA2, CIRBP, KRT14, KIF2C, PI15, RRM2, G0S2, LIFR, GFRA1, CDKN3, ARHGAP11A, TTK, SLIT2, SULF1, CXCL14, BUB1, KRT5, SQLE, ENPP2, DPT, HMMR, DCN, KIF11, AR, AREG, EDNRB, STEAP4, SPRY2, FN1, S100P, NUSAP1, CCNB2, PRC1, CENPI, AQP9, FHL1, TFF1, NEK2, CKAP2, CPE, LRP2, MMP11, LMNB1, FEN1, MKI67, DHCR7, TAT, LEP, CHRDL1, EGR1, CDC20, PTN, MFAP4, HOXA5, ART3, JPT1, AMPD1, KIF4A, KIF23, MME, PBK, OXTR, PALMD

Column: 41598_2025_87286_MOESM1_ESM.docx-2-Targets
Genes (30): BCL2L1, CASP3, AKR1C3, ABCB1, BST1, AKT1, AR, ABCD2, BMP2, ADH5, ALDOA, CYP21A2, AKR1C1, ACADM, APOA2, SERPINA1, ALDH2, ACE2, CASP1, BRAF, BAD, BCL2, ALOX5, AKT2, BTK, ANXA5, ALOX5AP, ADH1B, BACE1, AKR1C2

Column: 41598_2025_87286_MOESM1_ESM.docx-2-Targets_1
Genes (34): CYP19A1, DAPK1, CBR1, CETP, CLPP, DCK, CFB, CSK, CASP7, CTSG, DDX6, DUT, CHEK1, CYSLTR1, CDK6, CYP2C19, CES2, CCL5, CYP17A1, CTSV, DPEP1, EDNRB, CMA1, CDK4, DHFR, CCNA2, CCNT1, CD1A, TYRP1, CTRC, EGFR, CDKN1A, PIMREG, DPP4

Column: 41598_2025_87286_MOESM1_ESM.docx-2-Targets_2
Genes (34): FKBP3, FABP5, FGFR1, FNTA, GSTM1, FGF1, FNTB, PROCR, GRB2, FOLH1, G6PD, FAAH, GMPR, HCK, EPAS1, GSK3B, ESR2, EPHB4, GSTM2, GALE, F2, ERBB4, FDPS, GSTT2, FABP7, HINT1, GSTP1, FABP4, ESR1, NR3C1, EPHA2, PTK2, GATM, FABP6

Column: 41598_2025_87286_MOESM1_ESM.docx-2-Targets_3
Genes (25): MIF, JAK2, MMP16, MMP7, KIT, HMGCR, HMOX1, INSR, MMP13, IKBKB, MDM2, IL2, MMP8, MMP3, MMP9, NME2, MMP12, HSD17B2, JAK3, KIF11, HSD11B2, LCK, MMP2, HSD11B1, NR3C2

Column: 41598_2025_87286_MOESM1_ESM.docx-2-Targets_4
Genes (37): PPARG, PDE4D, PDK2, OAT, TP53, PTPN2, PDE3B, PREP, PPARA, LCN2, PTGES, PADI4, NR3C2, PRSS1, PLA2G2A, PTPN1, NQO1, NR1H3, PDE4B, PTGDR2, NLRP3, NR1I2, PDPK1, PGF, PLB1, NR1I3, PGR, PNMT, NOS3, PDE5A, NR1H2, NR1H4, NOS2, NR3C1, PAK5, PTGS2, NQO2

Column: 41598_2025_87286_MOESM1_ESM.docx-2-Targets_5
Genes (34): TERT, RAC1, RARG, SGPL1, TGFB2, SERPINA6, STAT1, WAS, THRB, SPAG1, TOP2A, SULT1E1, RORA, RXRA, SULT1A1, ST14, S1PR2, TPH1, RXRB, TBXA2R, VDR, RARB, RAB5A, SETD7, TEK, SRC, SIRT5, RARA, XIAP, ZAP70, TGM3, STS, SHBG, RAN
